Source: Rummagene, which extracts columns of genes from supplementary tables. Genes are given as human symbols even where the study used another organism, and not in the table's order.

Genes (6): ASPM, KIF14, MKI67, MYBL2, TROAP, WDR62
Column: 13287_2018_Article_1046.nxml--gene
Caption: to the manufacturer’s protocol. The purity and concentration of RNA were then determined from OD**2**  The primers of the host genesASPMMKI67TROAPWDR62KIF14MYBL2

Paper: PMC6238312
